Paper: PMC8106397
Gene lists read by software from the paper's tables and supplementary files (Rummagene). Names were converted to human gene symbols, whatever the organism studied; row order is not kept.

Column: peerj-09-10812-s006.docx-0-Table_S4_Further_screening_of_immune-related_genes
Caption: with prognostic capacity after the univariate CoxPH (P < 0.05) in the training cohort (**Table S4**)  Further screening of immune-related genesWe used univariate CoxPH to screen out genes with prognosis capacity (P < 0.05). There were 45 genes selected. CoxPH, Cox proportional hazard model  Click here for additional data file
Genes (390): OPRD1, LBP, PRKCB, F2RL1, FGF10, BTK, INHBA, BMP4, HMOX1, LEAP2, GRP, TNFRSF9, IL6R, IL1B, FGA, CSF3, PTGS2, SEMA3G, CCL11, WNT5A, OLR1, FGFR4, FGFRL1, BMP7, CXCL6, IL17F, RAET1E, CSF2, NR5A1, AGTR2, SPINK5, CD1B, PGC, NPPC, NOS1, CCL21, CD1A, TG, ACVRL1, FABP2, CD1D, NCR3, CD79A, IL11, MUC5AC, MMP12, PTX3, SCTR, GHR, RAC3, UCN3, KIR2DL4, RFXAP, NR1H4, PTGDS, TLR3, R3HDML, CXCL11, ROBO2, CALCA, COLEC12, GDF5, SSTR2, SST, NPY, CMKLR1, EREG, ANGPTL7, STAB2, PLXNA3, CCL24, CYSLTR2, CD19, IL23A, ADIPOQ, SH2D1B, GH1, EDNRA, VEGFA, PTK2B, LTB4R, FAM3D, CCL5, PLCG1, IGF1, LCN2, BIRC5, TNFRSF12A, AGT, MET, HSPA6, OGN, CXCL17, FGF19, MCHR2, CD40LG, TAFA5, OSM, RNASEL, NFAT5, CNTFR, INSL5, PRKCG, GCG, CST4, PMP2, VIP, SSTR1, TNFSF11, TNFRSF11B, CD70, CCL26, LTBP4, CXCL13, ELANE, MIF, CTSS, PPY, RETN, S100P, MARCO, TNFSF15, ULBP3, CD209, UCN, S100A7, NDP, CLEC4M, PTGER4, S100A9, SFTPD, IL2, ACVR1C, SEMA3F, CCL16, RBP4, REG1A, CSF1R, ADRB2, AEN, CD79B, SLC10A2, ULBP1, GAST, NPR1, TSHB, GPR17, PLXNA2, MASP1, SEMA6A, FGF2, LGR4, IL17C, IFNG, F2R, AGTR1, S100A2, ANGPTL3, EBI3, CRABP2, LEPR, PGLYRP3, SLC11A1, PGR, IL13RA2, CXCR5, FGF17, TAFA4, NR3C2, TNFRSF13B, CD48, PMCH, SYTL1, INHBE, IL1RAP, MAPT, KNG1, PYY, CCR9, ADRM1, INHBB, PROCR, SEMA6D, LCN12, SLIT2, TNFRSF10B, CXCL2, ADCYAP1R1, CCL28, EPO, HAMP, TNFRSF17, CSF2RB, INHA, OASL, CXCL5, BMP2, BACH2, RXRG, IL1A, MC1R, GDF15, CMTM8, NOX4, ANGPT1, CCL23, PENK, CRABP1, BMP6, PTN, BMP5, MSTN, STC2, VGF, HTR3A, PCSK2, AVPR1B, NR5A2, IFNE, TNFRSF13C, CCR8, FABP4, CTSG, NMB, SSTR5, INPP5D, IL17B, GUCA2A, TNFSF10, HTR3B, CAMP, IL16, STC1, CD22, OBP2B, ZC3HAV1L, S100A3, MTNR1A, IFITM1, PTH1R, A2M, CMA1, PF4, OXT, ILK, NGFR, SLC22A17, IL5RA, EDN3, COLEC10, IL17A, CCL8, CTLA4, BMP3, EDN2, CXCL3, TNFSF9, TPM2, FGF18, IL10RA, CCR7, CXCL16, PTGDR, MMP9, IL1R2, PNOC, DES, KL, NODAL, GLP2R, TNFRSF10C, CCL13, ESM1, LTB4R2, LGR5, TNFSF4, IL1RN, SERPIND1, BDNF, PRL, TFR2, SECTM1, VIPR2, AR, LGR6, NDRG1, FGF8, JAG2, PLAU, PIK3CG, IL13, OBP2A, PPBP, FGFR2, PAK3, ORM1, LCN6, SCG2, PAK6, TUBB3, CD1C, PAEP, AMELX, CHP2, AZGP1, LEP, IL36R, GNAI1, CYSLTR1, DKK1, OXTR, HSPA2, TRIM27, RSAD2, FGF16, AREG, EDNRB, PGLYRP4, CHGA, LCN10, FAS, ANGPTL1, THRB, CXCL12, CR2, SEMA3D, LCN1, AGRP, HSP90AB1, CCL4, MUC4, DEFB1, PDGFD, CDK4, CCL20, CXCL1, CCR10, TNFRSF10A, S100B, NRG3, PGF, CX3CR1, IL20RA, TACR1, NRG1, PI15, LIFR, BID, CSRP1, FGF20, MPO, GDNF, DEFA6, ACVR2B, PSMD14, GZMB, TEK, RLN2, S100A11, NR3C1, NR0B2, ULBP2, UCN2, TLR7, NCR2, NOD2, SPP1, UTS2, IL33, CCL19, SEMA3E, CMTM7, APLN, LMBR1, NRG4, GREM2, AQP9, NRG2, S100A5, PLXNA1, LIF, AHNAK, CMTM5, PDIA2, PLCG2, FGF9, VIPR1, FLT3, HTR3C, XCR1

Column: peerj-09-10812-s008.docx-0-Table_S6_Screening_of_differentially_expressed_TFs
Caption: between normal and tumor samples from TCGA, with 47 up-regulated and 27 down-regulated TFs (**Table S6**)  Screening of differentially expressed TFsWe exerted Wilcoxon signed-ranked tests to screen differentially expressed transcription factors (—FC (Fold change) —> 1, P < 0.05 and FDR < 0.25) between normal tissue samples and primary tumor tissue samples from TCGA. FDR, false discovery rate; FC, fold change; TCGA, The Cancer Genome Atlas  Click here for additional data file
Genes (75): FOXP2, ID1, NR3C1, CBX8, FLI1, MYH11, TRIM28, LMO2, HOXC11, SOX4, TCF7, EPAS1, CBX2, MXI1, IRF4, TEAD4, KLF4, MAF, BACH2, LEF1, AR, FOSL1, PBX1, TCF7L1, SALL4, E2F1, FOXP3, ELF5, CEBPB, CBX7, SOX9, CBFB, TP73, BRCA1, EPO, PDX1, TFAP2A, SPIB, MYBL2, PAX5, ARID3A, RXRG, SCML2, NFE2, H2AX, MEIS1, ASCL1, FOXA2, RUNX1, CDK2, CHD7, OGT, MEF2C, TCF21, CENPA, BHLHE40, POLR3G, TFAP2C, E2F3, TAT, GREB1, MYC, IKZF1, NCAPG, PRKDC, CBX3, FOXM1, EZH2, HOXA9, NR5A2, BATF, EBF1, E2F7, KAT2B, DNMT1

Column: peerj-09-10812-s007.docx-0-Table_S5_Validation_of_correlation_between_risk_scores_and_clinical_phenotypes
Caption: most of these genes had strong correlation with stage, T classification and vital status (**Table S5**)  Validation of correlation between risk scores and clinical phenotypesUsing Mann Whitney U test and Kruskal-Wallis test, we compared expression levels of every gene in this immune-related signature in different clinical subgroups. If P < 0.05, this gene was considered to be related to this clinical phenotype. As shown in this table, CD1B, PLCG2, DKK1 and GRP had strong correlation with tumor stage, TNM classification or vital status of patients  Click here for additional data file
Genes (12): PLCG2, IL13, IGF1, BDNF, DKK1, SPP1, GRP, LTB4R, UCN, CD1B, FAS, UTS2

Column: peerj-09-10812-s005.docx-0-Table_S3_Screening_of_differentially_expressed_immune-related_genes
Caption: 211 down-regulated and 203 up-regulated immune-related genes in tumor samples from TCGA (Fig. S1, **Table S3**)  Screening of differentially expressed immune-related genesWe exerted Wilcoxon signed-ranked tests to screen immune-related genes (—FC (Fold change) —> 1, P < 0.05 and FDR < 0.25) between normal tissue samples and primary tumor tissue samples from TCGA. FDR, false discovery rate; FC, fold change; TCGA, The Cancer Genome Atlas  Click here for additional data file
Genes (415): PRL, MMP9, CD79B, SEMA6D, NRG4, CTSS, INPP5D, CD1A, S100P, PMCH, GPR17, APLN, HTR3B, FAM3D, MET, CD40LG, CHP2, PLCG1, IL16, F2RL1, PTGER4, FGF2, S100A9, GDF5, ELANE, SSTR1, ROBO2, UTS2, CTLA4, IL23A, LEAP2, GH1, TRIM27, AGTR2, PDGFD, CMA1, FGF8, INHA, GLP2R, MSTN, PAK6, FGF20, SST, ULBP3, PI15, BMP5, OSTN, CMTM8, IL17B, CCL28, CXCL17, RSAD2, TNFSF10, CCL11, LBP, CGB7, MTNR1A, BMP4, BTK, PLXNA3, SLC11A1, CCL24, SPINK5, CD1D, DEFB1, BMP7, FGF18, GCG, KL, EDNRA, NR5A1, PDIA2, CCR8, CNTFR, AGRP, OXTR, PF4, CCL3L1, NPY, LCN12, ESM1, PTH1R, PYY, CCL19, OSM, OGN, SLC22A17, LIF, NTF4, KIR2DL4, ORM1, LTBP4, TNFSF9, HAMP, FLT3, CXCL3, TPM2, REG1A, RBP4, COLEC10, IL13RA2, THRB, PDF, BMP6, F2R, CCL3, RAC3, FGF10, SYTL1, AR, JAG2, NFAT5, BID, LHB, TACR1, SFTPD, RNASEL, CXCL16, UCN2, PMP2, NPPC, NCR2, RAET1L, CDK4, PLXNA2, NR3C2, LMBR1, TNFRSF10B, TAFA4, CSF2, CCL13, S100A2, TFR2, NDP, S100A5, SAA2, FCGR3A, TNFRSF13C, BIRC5, PTGDS, SLIT2, LGR4, GNAI1, NR1H4, SEMA3G, PRKCB, LCN6, MUC4, RETN, EDN3, A2M, FABP4, AGTR1, IL17F, CCL15, CD48, AQP9, HSPA6, TNFRSF17, ACVR1C, XCL2, CD70, IFNG, PRKCG, NR5A2, OBP2A, CAMP, AZGP1, IL17C, MMP12, IL1R2, CCL20, EREG, PTN, IL11, FGA, TLR3, CCL16, TNFRSF10C, NRG3, BACH2, TNFSF11, IL1RN, SH2D1B, CCL26, INHBE, SEMA3D, MUC5AC, OBP2B, GHR, CCL8, PTGS2, BMP2, OASL, IL13, TNFSF4, CXCL11, NR3C1, HTR3C, KIR3DL2, CSF1R, VEGFA, AEN, ACVR2B, CLEC4M, RAET1E, LIFR, CMTM7, HTR3E, SERPIND1, ADRM1, KNG1, GUCA2A, PROCR, PPBP, RXRG, HSPA2, FABP2, SEMA3F, LTB4R, CALCA, CSRP1, SSTR5, SEMA3E, TSHB, PGR, ADRB2, NGFR, DES, ANGPTL5, IL2, GRP, STC1, NOS1, INSL5, PIK3CG, SEMA6A, IL10RA, TNFRSF10A, MPO, NRG2, CRIPTO, CCR7, TNFSF15, PLAU, NOX4, XCR1, IFNE, DKK1, VIPR1, IFITM1, COLEC12, LCN2, PAK3, BMP3, PTGDR, CHGA, CXCL2, TAFA5, IL1RAP, NPR1, CRABP1, LEP, CMKLR1, STAB2, PLXNA1, LCN10, CX3CR1, S100A7, ULBP1, ZC3HAV1L, SCTR, NOD2, R3HDML, MASP1, CD1C, NODAL, ADCYAP1R1, MIF, NMB, PTX3, NRG1, CD79A, HTR3A, S100A3, ANGPT1, TG, APOBEC3A, IL1A, MAPT, LTB4R2, INHBA, STC2, SECTM1, CXCR5, CD19, AVPR1B, CYSLTR2, ORM2, RAET1G, SLC10A2, CXCL12, HSP90AB1, CCL21, CYSLTR1, EPO, EPGN, OXT, IL6R, ID1, CCL4, VIPR2, AMELX, PGLYRP4, GZMB, NDRG1, SCG2, CSF2RB, INHBB, FGF9, TEK, PGLYRP3, MCHR2, FGFR2, RFXAP, AGT, GREM2, SPP1, MARCO, RLN2, LGR6, CCL23, SSTR2, ACVRL1, PPY, FGF16, TNFRSF11B, NR0B2, CCR9, ANGPTL3, IL17A, CMTM5, CCL14, EDN2, PTK2B, NCR3, FGF17, TNFRSF9, IL33, BDNF, FGFR4, S100A11, IL20RA, TNFSF12, EDNRB, IL36R, UCN, DEFA6, SAA1, PLCG2, AMH, CST4, GDF15, CRABP2, CXCL6, IGF1, PGC, GAST, HMOX1, WNT5A, OPRD1, CR2, CSF3, FGF19, TNFRSF13B, GDNF, ANGPTL1, IL1B, CTSG, CD1B, UCN3, EBI3, CXCL5, VIP, ANGPTL7, PENK, PCSK2, LEPR, IL5RA, PAEP, LCN1, ILK, VGF, CD22, PGF, TLR7, TUBB3, ADIPOQ, PNOC, CXCL1, ULBP2, FGFRL1, CD209, PSMD14, CCL5, LGR5, S100B, AREG, FAS, CXCL13, CCR10, TNFRSF12A, MC1R, AHNAK, OLR1

Column: peerj-09-10812-s004.docx-0-Table_S2_The_gene_list_of_318_TFs_obtained_from_the_Cistrome_database
Caption: S1. The gene list of 318 TFs was obtained from the Cistrome database (http://cistrome.org/db/, **Table S2**)  The gene list of 318 TFs obtained from the Cistrome database  Click here for additional data file
Genes (318): MYC, MBD3, RXRA, PBX3, TET2, POLR3A, IRF4, EHF, TRIM28, RARA, HOXA9, SPDEF, BMI1, CHD7, NFE2, KDM1A, SMAD1, USF2, HNF4G, HEY1, ERCC6, LIN9, WDR5, ELK4, PPARG, ATF4, GABPA, TAL1, TCF12, CDK2, NFIC, SMC1A, TP73, RB1, POLR2B, SIRT6, E2F4, JUN, PIAS1, TCF7L1, ATF2, LMNB1, TERF2, VEZF1, SMARCB1, HOXC9, CTNNB1, BACH1, FOXP2, HSF2, EZH2, BCL6, AFF4, ZBTB17, DNMT1, POU5F1, SRF, ARID3A, NR2F2, MAF, KLF5, EHMT2, IRF5, ZBTB33, HNF1B, CREBBP, TFAP2C, NR1H2, HCFC1, MAX, PAF1, SUPT5H, MEF2A, CENPA, FOS, TAF1, RFX2, SFPQ, TP63, SOX9, GATA2, EPOP, PRDM1, NSD2, GRHL2, ETV1, CBX3, BRD4, SIX5, CIITA, HDAC1, STAT3, JMJD6, NFYB, BATF, SMAD2, BRD1, SRC, KDM6B, XBP1, SOX17, SMARCC1, WWTR1, ELL2, FOSL1, SMAD4, JARID2, ATF7, ESRRA, HNF4A, PAX5, EOMES, MEF2B, FOXM1, RCOR1, CUX1, SNAI2, E2F6, NANOG, BMAL1, IRF3, INTS11, CDK9, YAP1, ESR1, GATA3, MAZ, HSF1, GTF2F1, BACH2, ADNP, SUMO2, ELF5, CHD8, USF1, SSRP1, NR2F1, SCML2, FLI1, GTF2B, BRCA1, E2F7, PHF8, STAT2, NCOR2, RFX5, MITF, CBX2, ASCL1, NRF1, LMNA, E2F3, CBX8, ATF1, PRKDC, NR4A1, EGR1, FOXO1, NFATC1, SREBF2, GTF2I, LMO2, MAFF, NFYA, STAT6, VDR, TFAP2A, PBX1, HDAC3, MYBL2, HDAC2, POU2F1, SETDB1, SP2, FOXK1, HOXB13, EGR2, FOXO3, LYL1, PAX3, EBF1, SUMO1, BRF2, SNAPC4, ETS1, CDX2, RING1, AR, NR2C2, MEF2C, SIN3A, KDM5B, FOXA2, EPAS1, RYBP, BRF1, PML, OGT, DNMT3A, HOXC11, FOXP1, TCF21, TTF2, TERF1, KDM5C, ELK1, SALL4, EED, ERG, NOTCH1, UBTF, RXRG, FOSL2, MAFK, HIF1A, EPO, ATF3, CBX7, NR3C1, JMJD1C, SFMBT1, RELA, ELF1, IKZF1, LEF1, PDX1, RBBP5, RBP2, MECP2, GATA6, CDK7, KLF11, TBL1XR1, KLF4, CBFB, TP53, KAT5, RBPJ, RNF2, ASH2L, CHD2, SPIB, E2F1, MYH11, CEBPA, STAT4, CBX5, KAT2B, TBP, HOXB7, BRD3, JUND, RUNX1, POLR3D, GATA4, POLR3G, KDM3A, SF1, MYB, YY1, BHLHE40, GREB1, ARNT, GATAD1, RAG1, TEAD1, NCAPG, SMAD3, RARG, SOX2, MED12, FOXA1, PPARD, SOX4, BRD2, RBL2, SREBF1, TAT, HIRA, CHD1, THAP11, HDAC6, EP400, CEBPB, KDM2B, TCF7, SAP30, LHX2, SNAPC2, MXI1, BCL11A, MBD2, IRF1, SMC3, H2AX, MEIS1, RUNX1T1, NR5A2, TEAD4, EZH1, STAT5B, SMARCC2, STAT1, FOXP3, KDM5A, CDK8, STAT5A, SMARCA4, TCF7L2, PAX6, JUNB, BDP1, NIPBL, DYRK1A, XRN2, KDM4C, BCL3, EMX1
